Paper: PMC8751347
Gene lists read by software from the paper's tables and supplementary files (Rummagene). Names were converted to human gene symbols, whatever the organism studied; row order is not kept.

Column: 13024_2021_509_MOESM2_ESM.xlsx-sFig_2-Unnamed_0
Caption: points for in vivo experiments represent individual mice. All raw data are available as **Supplemental Information**  Additional file 2
Genes (9): LRRK2, STAT6, STAT3, CIITA, STAT1, RAB10, TLR4, TLR2, JAK2
